Paper: PMC4408095 (part 1 of 4)
Source: Rummagene, which extracts columns of genes from supplementary tables. Genes are given as human symbols even where the study used another organism, and not in the table's order.

Column: pone.0123569.s008.xls-BC1_ERR166303-GeneSymbol
Caption: results of variants for 11 BC exomes using the gene table are presented in **S3 Table**  Annotated results from XomAnnotate.The table gives the results of XomAnnotate analysis of the 11 breast cancer samples considered in this study. The results give information on the position, nucleotide changes, amino acid changes, genes affected, exons affected, and effect of the variations on the structure and function of the gene.(XLS)  Click here for additional data file
Genes (2411): A1CF A2ML1 A4GNT AADACL3 ABCA10 ABCA2 ABCA3 ABCA4 ABCA5 ABCA8 ABCB1 ABCB4 ABCB8 ABCC1 ABCC11 ABCC12 ABCC2 ABCC8 ABCD2 ABHD10 ABHD12 ABL1 ACACA ACACB ACAD10 ACBD5 ACE2 ACOT4 ACOX3 ACP7 ACSM1 ACTG2 ACTL7A ACTR1B ACVR1C ADAM15 ADAM19 ADAM23 ADAM30 ADAMTS14 ADAMTS16 ADAMTS17 ADAMTS18 ADAMTS2 ADAMTS9 ADAMTSL4 ADCY10 ADCY2 ADCY4 ADCY9 ADCYAP1R1 ADGRD1 ADGRE1 ADGRF5 ADGRG2 ADGRG4 ADGRG5 ADGRL2 ADGRL4 ADH1C ADIPOQ ADPGK ADPRHL1 ADPRM ADRB2 ADSS2 AFF2 AFG2B AFMID AGA AGFG1 AGL AGXT2 AHCTF1 AHNAK AIF1 AKAP1 AKAP11 AKAP12 AKAP13 AKAP3 AKAP6 AKIP1 AKR1A1 AKR1C3 AKR1E2 ALAS2 ALDH1B1 ALDH9A1 ALG13 ALG2 ALG8 ALMS1 ALPK1 ALPK2 ALPK3 AMBN AMPD3 AMT AMY2B ANGEL1 ANK1 ANK2 ANK3 ANKAR ANKFN1 ANKLE2 ANKMY1 ANKRD11 ANKRD12 ANKRD30A ANKRD33 ANKRD44 ANO10 ANOS1 AOC2 AP1G1 AP4M1 APBB2 APEX1 APLF APLNR APMAP APOA4 APOB APOL1 APOL5 AQP1 ARAP2 ARC ARFGAP3 ARHGAP25 ARHGAP29 ARHGAP30 ARHGEF10 ARHGEF10L ARHGEF19 ARHGEF5 ARID4B ARIH2 ARK2C ARMCX6 ARRDC1 ARSD ARSF ARSG ARSH ARSL ART1 AS3MT ASB6 ASB8 ASCC2 ASPHD2 ASPM ATAD3B ATF6 ATF7IP ATG2B ATG7 ATM ATOSB ATP11A ATP11C ATP12A ATP13A5 ATP1A4 ATP23 ATP2B4 ATP2C2 ATP6V0A1 ATP6V0A2 ATP6V0A4 ATP6V1C2 ATP7A ATP7B ATP8A1 ATP8B4 ATP9B ATPSCKMT ATRAID ATRX ATXN2L AURKAIP1 AVEN AVPR1B AXL AZGP1 B4GALNT3 B9D1 BAAT BAMBI BBS10 BBX BCAP29 BCL2L12 BCL2L14 BCL3 BCL9 BCORL1 BCR BDNF BDP1 BEST3 BHMT BICD2 BIN1 BLTP1 BLTP3A BLTP3B BMAL2 BMPR2 BMX BNIP5 BORA BPIFB1 BRCA1 BRCA2 BRD2 BRD8 BRI3BP BRPF3 BRWD1 BRWD3 BSDC1 BSN BTBD8 BTD BTN1A1 BTNL8 C12orf43 C12orf60 C16orf78 C1GALT1C1 C1QBP C1orf105 C1orf141 C1orf35 C2 C2CD3 C3AR1 C4BPA C4orf17 C4orf36 C5AR1 C6orf118 C6orf15 C8B C9orf152 CABCOCO1 CACHD1 CACNA1D CACNA1F CACNA1S CACNA2D1 CACNG1 CACNG4 CADM1 CALCRL CAMK1G CAND1 CAND2 CAPN2 CAPN6 CAPN7 CAPRIN2 CAPZA3 CARD6 CARD8 CARF CARMIL3 CARS1 CASC3 CASP1 CASP5 CASP7 CASP9 CASS4 CATSPER1 CATSPER3 CATSPER4 CATSPERB CATSPERD CATSPERG CATSPERT CBFA2T3 CBLL2 CC2D1B CCDC122 CCDC126 CCDC141 CCDC146 CCDC170 CCDC178 CCDC18 CCDC180 CCDC186 CCDC191 CCDC198 CCDC28A CCDC32 CCDC38 CCDC40 CCDC42 CCDC47 CCDC63 CCDC68 CCDC80 CCDC9 CCHCR1 CCL24 CCL27 CCM2 CCNA1 CCNF CCP110 CCR3 CCR5 CCT8 CD101 CD109 CD163 CD163L1 CD1B CD200R1L CD22 CD226 CD300LG CD68 CD80 CDC25C CDC27 CDH19 CDH2 CDH3 CDHR2 CDK5RAP2 CDK5RAP3 CDKL1 CDKN2A CDPF1 CDS2 CEACAM5 CELA2B CELSR1 CELSR2 CEMIP CENPL CEP104 CEP192 CEP250 CEP43 CEP57 CEP85L CEP89 CEPT1 CERKL CES3 CETN2 CFAP206 CFAP251 CFAP410 CFAP418 CFAP44 CFAP45 CFAP47 CFAP74 CFB CFHR2 CFTR CGREF1 CHD1 CHD2 CHD6 CHDH CHI3L2 CHIT1 CHL1 CHPF2 CHST1 CHST4 CHSY1 CIAPIN1 CIMIP1 CIP2A CIROZ CITED1 CKAP2 CKAP2L CLCA2 CLCN4 CLDN16 CLEC10A CLEC4A CLEC4C CLGN CLIP1 CLIP4 CLK4 CLRN3 CLSTN1 CLSTN2 CMA1 CMSS1 CMTM6 CNGA2 CNGA3 CNGA4 CNGB1 CNKSR1 CNOT1 CNOT10 CNOT12 CNOT4 CNTN2 CNTN3 CNTRL CNTROB COG2 COG6 COIL COL12A1 COL22A1 COL24A1 COL2A1 COL4A2 COL4A3 COL4A4 COL4A6 COL5A1 COMMD9 COMP CPA3 CPA5 CPED1 CPLANE1 CPS1 CPVL CPXCR1 CR2 CRACR2A CREB3 CRISPLD2 CROCC CSAG1 CSDE1 CSE1L CSF3R CSMD2 CSMD3 CSPP1 CSRNP3 CT47B1 CTBP2 CTCFL CTDSP2 CTNNA3 CTNNB1 CTSB CTSC CTSE CTSW CTTN CTTNBP2 CTU2 CUEDC1 CUL4B CUL7 CUL9 CUTA CWH43 CXorf58 CYB5R2 CYLD CYP11B1 CYP2A7 CYP2C18 CYP2C19 CYP2C8 CYP2C9 CYP3A43 CYP3A5 CYP4B1 CYP4F3 CYP4F8 CYP4V2 CYSLTR2 DAGLB DARS2 DBH DBN1 DCAF12L2 DCAF5 DCAF8L2 DCLK1 DCPH1 DCSTAMP DCTN1 DCTN4 DCTPP1 DCXR DDC DDIAS DDIT4L DDR2 DDX17 DDX20 DDX21 DDX24 DDX27 DDX5 DDX59 DDX60L DEDD2 DEFA4 DEFB119 DEFB125 DEFB126 DENND2A DENND4C DES DGCR8 DGLUCY DHODH DHRS12 DHTKD1 DHX29 DHX33 DHX34 DHX57 DIP2B DIPK2B DIRAS3 DIS3L2 DISP1 DKK2 DLAT DLEC1 DLGAP1 DLGAP5 DLST DMD DMKN DMWD DMXL2 DNAAF1 DNAAF4 DNAAF5 DNAH12 DNAH2 DNAH3 DNAH7 DNAH8 DNAH9 DNAI1 DNAJA4 DNAJB13 DNAJC1 DNAJC10 DNAJC13 DNAJC22 DNAJC28 DNASE1 DNASE1L3 DNER DNMBP DNPEP DOLPP1 DONSON DPH1 DPP4 DPY19L1 DPY19L3 DRC4 DRC7 DSE DSEL DSG2 DSG3 DSG4 DSP DSPP DST DSTYK DTX3L DUSP10 DUSP21 DUSP5 DYDC2 DYSF ECHDC2 ECI1 ECM1 EDA2R EEF1AKMT3 EEF1B2 EFCAB13 EFCAB6 EFHC1 EGFLAM EGFR EHMT2 EIF2AK1 EIF2S1 EIF2S3 EIF4B EIF5B ELAC2 ELF1 ELMOD3 ELOA ELOVL5 ELP1 EME1 EMILIN2 EMP3 ENDOD1 ENGASE ENPP3 ENTPD2 ENTPD3 EP300 EP400 EPB41 EPB41L1 EPB41L2 EPB41L3 EPCIP EPG5 EPHA5 EPN2 EPS15 EPSTI1 ERAP1 ERBB2 ERBIN ERCC4 ERF ERICH1 ERICH3 ERICH6 ESAM ESS2 ESX1 ESYT1 ESYT3 ETFBKMT ETV3L EVC2 EXD2 EXO1 EXO5 EXOSC3 EXOSC8 F13A1 F5 F8 F9 FA2H FAABTP FABP2 FAH FAM107B FAM111B FAM120AOS FAM120C FAM13B FAM151B FAM161A FAM181A FAM217A FAM220A FAM47A FAM47B FANCA FANCD2 FANCE FANCM FAR2 FASTKD1 FAT2 FAT4 FAXDC2 FBXL6 FBXO40 FBXO44 FBXW12 FBXW8 FBXW9 FCAMR FCER1A FCGR2A FCHO1 FCRL2 FCRL5 FCRL6 FCSK FDPS FER FER1L6 FERMT1 FETUB FGFBP2 FHIP1B FHOD3 FIGNL1 FIRRM FKBP5 FKBPL FKTN FLG FLG2 FLNB FLT3 FMN2 FMO4 FMR1 FMR1NB FN3KRP FNBP4 FOCAD FOXA1 FOXC1 FOXD4 FOXR2 FPGS FREM2 FRG1 FRG2C FRMD7 FRMPD2 FRRS1 FRY FRYL FSTL4 FSTL5 FTO FUCA2 FUT6 FXYD4 FYB2 FZD4 G6PC2 GAB1 GAB4 GABPB1 GABRA6 GABRE GABRQ GADL1 GALNT11 GALNT14 GALNT7 GALNT8 GALR2 GANC GAPVD1 GARIN4 GAS2L2 GBP1 GBP4 GCC1 GCM2 GCNT2 GFM1 GGN GGT5 GGTLC1 GH1 GHITM GIMAP1-GIMAP5 GIMAP6 GINM1 GJA10 GJA4 GJA9 GJB4 GJB6 GLCE GLDN GLIS3 GLT6D1 GLUD2 GLYCTK GM2A GMIP GNE GNGT1 GNGT2 GOLGA3 GOLGA4 GOLIM4 GOLT1A GPA33 GPAA1 GPAT2 GPATCH1 GPATCH2 GPATCH8 GPBP1 GPC1 GPHN GPN1 GPR101 GPR132 GPR174 GPR176 GPR179 GPR50 GPR78 GPRIN1 GPRIN2 GPRIN3 GPSM2 GPX6 GREB1 GRID2 GRIN3A GRIP1 GRK3 GRM1 GRM2 GRP GSDMB GSDMC GSN GSTZ1 GUCY1A1 GUCY2F GUSB GYG2 GZF1 GZMK H1-3 H2BW1 HABP2 HACD4 HAPSTR1 HARBI1 HAUS3 HAUS4 HAUS6 HAVCR1 HAVCR2 HBP1 HDAC6 HDAC7 HDX HEATR1 HEATR4 HECTD1 HECTD2 HECTD3 HEMK2 HEPH HERC2 HERPUD2 HES3 HEXD HHIP HIPK1 HIVEP1 HIVEP2 HJURP HK3 HLA-A HLA-B HLA-C HLA-DMA HLA-DMB HLA-DPA1 HLA-DPB1 HLA-DQA1 HLA-DQA2 HLA-DQB1 HLA-DQB2 HLA-DRB1 HLA-G HLTF HMCN1 HMG20A HMGCS2 HMMR HNRNPA1L2 HNRNPA2B1 HNRNPCL2 HOOK2 HPD HPS4 HR HRG HRH4 HRNR HSD17B14 HSD3B1 HSD3B2 HSD3B7 HSPA13 HSPB2 HSPBAP1 HSPD1 HTR2C HTR3C HTR3D HTR5A HTT HUWE1 HYAL1 HYAL3 HYDIN IDH1 IDH3A IDI2 IFFO1 IFI16 IFIT1B IFITM3 IFNA16 IFNE IFNLR1 IFNW1 IFT122 IFT140 IFT70A IFT74 IFT88 IGF1R IGF2R IGFLR1 IGFN1 IGLL1 IGSF22 IGSF3 IKZF3 IL11RA IL1R1 IL23R IL31RA IL36B IL38 IL4R ILKAP INCA1 INHA INPP5F INPPL1 INSC INTS6L IPO8 IPPK IQCF2 IQCH IQCN IQGAP2 IQGAP3 IRAG2 IRF2BPL IRGC IRS4 ITGA8 ITGAD ITGAL ITGB3 ITIH5 ITPKB ITPKC ITSN2 JAK1 JAML JCAD JMJD1C KALRN KANSL1 KAT2B KAT6B KATNIP KAZALD1 KBTBD8 KCNA5 KCNB1 KCNJ10 KCNJ12 KCNJ14 KCNQ5 KCNT2 KCTD20 KCTD9 KDM3B KDM4A KDM5A KEL KIAA0319 KIAA0319L KIAA1143 KIAA1217 KIAA1586 KIAA1614 KIF1B KIF21B KIF22 KIF23 KIF3C KIF4B KIF7 KIF9 KIFBP KIR2DL1 KIR2DL3 KIR2DS4 KIR3DL1 KIR3DL2 KIR3DL3 KIT KLF9 KLHL1 KLHL27 KLHL38 KLHL5 KLK13 KLK15 KLK3 KLKB1 KLRC2 KMT2C KMT2E KNL1 KNSTRN KPNA3 KRI1 KRT10 KRT24 KRT25 KRT27 KRT32 KRT33B KRT37 KRT40 KRT73 KRT74 KRT75 KRT79 KRT83 KRT85 KRTAP1-5 KRTAP11-1 KRTAP19-5 KRTAP19-6 KRTAP22-1 KRTAP4-9 KRTAP5-10 KRTAP5-7 KRTAP5-9 KRTAP9-8 LACTB LAIR2 LAMA1 LAMA2 LAMA3 LAMB4 LAMC1 LAMC2 LANCL3 LARP4 LAT LAX1 LCA5L LCT LCTL LDLRAP1 LENG1 LEPR LETM1 LETMD1 LIG4 LILRA1 LILRA6 LILRB1 LILRB2 LILRB5 LIMD1 LIPE LIPJ LMO7 LNP1 LNPEP LNPK LONRF1 LOXL3 LPA LPIN1 LPIN3 LPP LRBA LRCH3 LRIT1 LRP1B LRP2 LRP4 LRP5 LRP8 LRPAP1 LRR1 LRRC36 LRRC4C LRRC7 LRRC8C LRRC8D LRRCC1 LRRFIP2 LRRIQ1 LRRK1 LRRK2 LRRN1 LTBP3 LTF LTN1 LUC7L LUZP2 LVRN LY6G5B LY6G5C LY75-CD302 LYLDT1 LYSMD4 LYST LYZ LZTFL1 M1AP MACF1 MADD MAGEA1 MAGEA12 MAGEA3 MAGEA4 MAGEB10 MAGEB16 MAGEB18 MAGEB2 MAGEB3 MAGEC1 MAGEC3 MAGI2 MAML1 MAN2A2 MAN2B2 MAP1A MAP1B MAP1LC3B MAP2 MAP3K9 MAP7D2 MAP7D3 MAPK11 MAPK13 MAPK6 MARF1 MARVELD2 MAST2 MATCAP2 MBD4 MCAM MCF2L MCFD2 MCL1 MCM5 MCMDC2 MCTS1 MDC1 MDN1 MDP1 MECOM MED1 MED11 MED12L MED14 MELK MEP1A MET METTL25 MFGE8 MGAT4A MGAT4C MIA2 MICA MICAL2 MICB MICU2 MICU3 MID2 MIEF1 MINAR1 MINDY4 MIS18BP1 MKI67 MKLN1 MKS1 MLH3 MLPH MMP10 MMP27 MMP8 MMP9 MNDA MNMIP1 MOCS1 MOCS2 MOCS3 MORC4 MOXD1 MPND MPP2 MPP7 MRFAP1L1 MRGPRX2 MRGPRX3 MRPL1 MRPL16 MRPL28 MRPL45 MRPL9 MRPS21 MRPS30 MRTFB MS4A14 MSH5 MSTO1 MT1B MT1E MTARC1 MTCH2 MTDH MTERF1 MTF1 MTHFD1L MTHFSD MTMR1 MTMR3 MTMR8 MTUS1 MUC1 MUC17 MUC4 MUC7 MUCL3 MXRA5 MYBPHL MYCBP2 MYCBPAP MYF5 MYH1 MYH10 MYH4 MYH8 MYH9 MYLK3 MYO16 MYO1A MYO1C MYO1E MYO3A MYO5B MYO5C MYO6 MYO9A MYOC MYOM2 MYRF MYRIP MYT1 NAA50 NAAA NAALAD2 NAGA NAIP NALF2 NAP1L3 NAPEPLD NAPSA NARF NAV2 NBPF1 NBPF3 NCAPD3 NCK1 NDUFA10 NDUFA9 NDUFAF1 NDUFB1 NDUFS1 NEBL NECTIN2 NEDD4 NEDD9 NEFH NEK7 NELL2 NES NEUROD1 NEXMIF NFE2L1 NFKB1 NFU1 NGRN NHLRC3 NIBAN1 NID2 NIM1K NIN NINL NIPA2 NIPBL NIT1 NLRC5 NLRP1 NLRP14 NLRP2 NLRP3 NLRP4 NLRP7 NLRP8 NMBR NME8 NMUR2 NOAZFP NOC2L NOD1 NOM1 NOS1 NOTCH2 NOTCH4 NOX1 NOXA1 NPAT NPHS1 NPHS2 NPY4R NQO1 NR3C1 NRDE2 NRG1 NRG2 NRSN1 NRXN1 NSD1 NSD3 NSMAF NT5E NTRK2 NUDT13 NUDT2 NUP153 NUP210L NUP62CL NUP98 NVL NWD1 NXPE3 OBI1 OBP2A ODAD3 ODF2 OGDHL OGFOD3 OPA1 OPALIN OPCML OPN4 OPRM1 OR10A4 OR10A5 OR10A7 OR10AG1 OR10C1 OR10G3 OR10G4 OR10G7 OR10G9 OR10H4 OR10H5 OR10S1 OR10T2 OR10X1 OR13C5 OR13F1 OR13G1 OR13H1 OR1D2 OR1I1 OR1L8 OR1M1 OR1S1 OR2AG1 OR2B11 OR2B2 OR2C1 OR2F2 OR2H2 OR2J2 OR2K2 OR2L13 OR2M3 OR2M5 OR2M7 OR2T35 OR2T4 OR2T8 OR4A15 OR4A16 OR4A5 OR4B1 OR4C11 OR4C15 OR4C16 OR4C3 OR4C45 OR4D2 OR4D5 OR4D6 OR4F15 OR4K17 OR4L1 OR4N2 OR4N4 OR4P4 OR4S1 OR4S2 OR4X2 OR51A2 OR51A4 OR51D1 OR51F1 OR51V1 OR52B4 OR52E2 OR52I1 OR52N1 OR52R1 OR56A5 OR5A2 OR5AR1 OR5AS1 OR5B17 OR5D13 OR5D14 OR5D16 OR5D18 OR5F1 OR5H14 OR5H2 OR5H6 OR5I1 OR5K1 OR5K2 OR5K3 OR5K4 OR5L2 OR5M3 OR5M9 OR5P2 OR5T2 OR5W2 OR6C1 OR6C68 OR6S1 OR6X1 OR7A17 OR7C1 OR7D4 OR7E24 OR8B12 OR8B3 OR8D4 OR8H1 OR8H2 OR8H3 OR8I2 OR8J1 OR8J3 OR8K1 OR8K5 OR8S1 OR8U1 OR8U3 OR8U8 OR9G1 OR9K2 ORC1 ORC3 OTC OTULINL OVGP1 OXA1L P2RX5 P3H1 PABIR3 PABPC1 PABPC3 PACSIN1 PAGE1 PAGE2 PALB2 PALLD PAM PANX3 PAPOLG PAPPA2 PAPSS1 PAQR5 PARD3B PARD6A PARP1 PARP12 PARP4 PASD1 PATJ PAX3 PAXBP1 PBLD PCDH12 PCDH15 PCDH17 PCDHA1 PCDHB1 PCDHB13 PCDHB16 PCDHB2 PCDHB5 PCDHB6 PCDHB7 PCDHB9 PCK1 PCMTD1 PCNT PCNX1 PCYOX1 PDC PDCD4 PDCD6IP PDE11A PDE3A PDE5A PDE6B PDE7A PDHX PDIA2 PDS5B PDZD2 PDZD9 PEBP4 PEX16 PFAS PFKFB3 PGAM2 PGAP1 PGLYRP3 PGM2 PHACTR4 PHF11 PHIP PHLDB1 PHLDB2 PHLPP2 PI4KA PIDD1 PIGA PIGP PIGZ PIH1D2 PIN4 PIP PIP5K1B PIR PJA1 PJVK PKD1L1 PKD1L2 PKD2L1 PKDREJ PKHD1 PKP1 PLA2G4A PLA2G4C PLA2G4D PLA2R1 PLAUR PLCB1 PLCG2 PLCL2 PLEKHA6 PLEKHG2 PLEKHG4 PLEKHG5 PLEKHH2 PLG PLIN2 PLPP1 PLPPR2 PLPPR5 PLS1 PLVAP PLXDC1 PLXNA1 PLXNA4 PLXNC1 PMFBP1 PNMA2 PNMA3 PNMA8A PNPLA8 PNPO POF1B POFUT1 POGLUT1 POGLUT3 POLE POLG POLG2 POLR3B POM121C POMT1 POP4 POT1 POTEA POTED POU2F3 POU3F4 PPARA PPEF1 PPFIA1 PPIE PPL PPM1K PPP1R15A PPP4R1 PPP4R4 PPP6R2 PRAG1 PRAME PRAMEF1 PRAMEF10 PRAMEF11 PRAMEF2 PRB1 PRDM1 PRDM14 PRDM15 PRDX5 PRELP PREX2 PRG3 PRG4 PRICKLE3 PRKAG3 PRKCA PRKD3 PRKN PRKRA PRMT7 PRMT9 PRODH PROKR1 PROM2 PROZ PRPSAP2 PRR11 PRRC1 PRSS1 PRSS16 PRSS3 PRSS37 PRUNE1 PSEN1 PSG1 PSG11 PSG2 PSG3 PSG7 PSG8 PSG9 PSORS1C1 PSPH PTCH2 PTGS2 PTH2R PTK2 PTK2B PTK7 PTPDC1 PTPMT1 PTPN21 PTPN4 PTPRC PTPRD PTPRG PTPRH PTPRO PTPRR PTPRT PTPRZ1 PTTG1IP PWP1 QPCTL QRFP QRICH1 QRICH2 QSOX2 R3HCC1L RAB20 RAB30 RAB40A RAB40B RABEP1 RABEPK RAD1 RAD17 RAD50 RAD51AP2 RAET1L RAF1 RAI2 RALGPS1 RAP1GDS1 RAPH1 RASA2 RASSF6 RASSF8 RBL1 RBM19 RBM23 RBM28 RBM5 RBM6 RBMX RBP5 RCOR2 REDIC1 REG1B RERGL RESF1 RETNLB REV3L RFWD3 RFX2 RFX3 RGPD4 RGS13 RHBG RHD RHOB RHPN2 RIBC2 RIC3 RICTOR RIF1 RILP RIMOC1 RIN3 RIOK1 RIOX2 RIPK1 RIPOR3 RLF RNASE12 RNASE2 RNF152 RNF157 RNF167 RNF207 RO60 ROR2 RORA RP1L1 RPAP1 RPGR RPL10 RPL35 RPL3L RPL8 RPN2 RPS6KB2 RPTN RRAS RRBP1 RRH RRM1 RSAD1 RSBN1L RSF1 RSRP1 RTCA RTCB RTEL1 RTKN2 RTL4 RTL8A RTL9 RTN1 RTP4 RTTN RUBCN RYR1 S100A13 S100A7 S1PR3 SAAL1 SAC3D1 SACS SAGE1 SALL1 SAMM50 SAMSN1 SASH1 SATL1 SAXO1 SBF2 SBSPON SCAF11 SCAF8 SCAMP3 SCAND3 SCCPDH SCFD2 SCG3 SCLT1 SCML1 SCO1 SCRIB SCYL3 SDAD1 SDCCAG8 SDHD SDK1 SEC14L3 SEC22A SEC23IP SEC24B SEC24D SECISBP2 SEL1L2 SELENBP1 SELP SEMA3C SEMA4A SEMA6D SENP5 SEPTIN10 SERINC1 SERPINA1 SERPINA10 SERPINA5 SERPINB10 SERPINB7 SETBP1 SEZ6L SEZ6L2 SF3B3 SFI1 SFTPA1 SFTPA2 SGIP1 SGK1 SGK2 SH3TC1 SHANK2 SHC4 SHCBP1L SHLD1 SHOC1 SHROOM2 SHROOM3 SHTN1 SIGLEC1 SIGLEC12 SIGLEC8 SIN3B SIRAL2 SIRPA SIRPB1 SIRT2 SIRT5 SKAP1 SKAP2 SLBP SLC10A5 SLC12A5 SLC12A8 SLC13A2 SLC13A3 SLC14A2 SLC16A14 SLC16A9 SLC17A9 SLC19A1 SLC22A1 SLC22A14 SLC22A24 SLC23A1 SLC23A3 SLC24A3 SLC25A24 SLC25A40 SLC25A43 SLC25A5 SLC27A3 SLC28A1 SLC29A3 SLC2A7 SLC2A9 SLC35E4 SLC35G1 SLC35H1 SLC36A3 SLC38A10 SLC39A12 SLC39A7 SLC41A3 SLC5A11 SLC60A1 SLC67A2 SLC6A2 SLC6A20 SLC6A4 SLC7A11 SLC7A13 SLC7A2 SLC9B2 SLC9C2 SLCO1A2 SLCO1B1 SLCO1C1 SLCO5A1 SLCO6A1 SLFN11 SLFN5 SLIT1 SLIT2 SLIT3 SMAD9 SMARCAD1 SMARCAL1 SMG6 SMPD3 SMTN SMURF1 SMYD3 SMYD4 SNCAIP SNRNP35 SNX19 SNX7 SOFU1 SORCS1 SOS2 SOSTDC1 SPAG17 SPAG5 SPAG8 SPAM1 SPANXN3 SPATA16 SPATA20 SPATA31G1 SPATA4 SPATA6 SPATS2 SPDYE1 SPECC1 SPEF2 SPEM2 SPEN SPHK2 SPIB SPICE1 SPINT4 SPMAP1 SPMIP4 SPNS2 SPPL3 SPRTN SPTA1 SPTB SPTBN4 SPZ1 SRCAP SRGAP1 SRRM2 SRXN1 SSH3 SSTR1 SSX5 SSX7 ST13 ST3GAL6 ST6GALNAC5 ST8SIA1 ST8SIA6 STAB2 STAMBPL1 STARD6 STARD8 STEAP4 STIL STK10 STK36 STON1-GTF2A1L STRN4 STT3B STX10 STX11 STX18 STX1B STX2 STX3 SULT6B1 SUPT16H SUPV3L1 SV2B SV2C SVIL SWSAP1 SYCP2 SYK SYNE1 SYNE2 SYNE3 SYNGAP1 SYNPO2 SYNRG SYPL2 SYTL2 SYTL4 SYTL5 TAAR6 TAAR8 TAB3 TACC1 TACC2 TAF1A TAF7L TAGLN2 TAP1 TAPBPL TARS1 TAS2R16 TAS2R19 TASOR2 TBC1D24 TBC1D25 TBC1D26 TBC1D4 TBL2 TBX22 TCEAL2 TCF20 TCF7 TCN2 TCOF1 TCP11L1 TDG TDRKH TEKT1 TENT5D TEP1 TESK2 TESMIN TET1 TEX11 TEX15 TFB2M TFDP3 TG TGM3 TGM5 THBS3 THBS4 THEMIS2 THRAP3 TIGD4 TIGD6 TIMELESS TIMM44 TINAG TJP2 TJP3 TKFC TLN2 TLR1 TLR10 TLR5 TLR7 TLR8 TM4SF20 TM6SF1 TMC5 TMC7 TMCO6 TMED6 TMEM108 TMEM123 TMEM126B TMEM132A TMEM132D TMEM143 TMEM14B TMEM154 TMEM171 TMEM192 TMEM252 TMEM270 TMEM41B TMEM45B TMEM50A TMEM52B TMEM70 TMIGD2 TMPO TMPRSS11A TMPRSS11E TMPRSS3 TMTC1 TMX4 TNC TNFAIP6 TNFRSF10D TNFRSF19 TNIP3 TNN TNNT2 TNNT3 TNRC6A TNS2 TNS4 TNXB TOR1AIP1 TP53I13 TP53RK TPD52 TPR TPST2 TPTE TRAK2 TRAM1L1 TRAPPC10 TRARG1 TREML2 TRIM15 TRIM45 TRIM46 TRIM48 TRIM56 TRIML1 TRIP11 TRIP4 TRO TRPM1 TRPM4 TRPV3 TRUB1 TSBP1 TSC2 TSEN54 TSHR TSLIG2 TSLIG3C TSNAXIP1 TSPAN8 TSPOAP1 TSPYL5 TTBK1 TTBK2 TTC21A TTC21B TTC3 TTC38 TTC39B TTC39C TTC5 TTF1 TTL TTLL1 TTLL11 TTLL6 TTLL7 TTN TTR TUB TUBA3C TUBA3D TUBD1 TUBGCP6 TUFT1 TULP2 TULP4 TXLNB TXNDC8 TXNDC9 TYK2 TYRP1 TYW1B UACA UAP1L1 UBA1 UBA6 UBD UBE2E1 UBE2NL UBE2O UBE3C UBOX5 UBR2 UBTD2 UCP2 UGGT2 UGT1A8 UGT2B10 UGT2B11 UGT2B15 UGT3A1 UGT3A2 ULK4 UMOD UMODL1 UNC45B UPK2 UPP1 UQCR10 UQCRH UQCRHL URB2 USH2A USP16 USP20 USP21 USP22 USP26 USP34 USP36 USP38 USP51 USP53 USP6 USPL1 UST UTP14A UTP20 VARS2 VAV1 VBP1 VCF2 VCX VCX2 VEGFD VIRMA VIT VN1R2 VNN2 VPREB1 VPS13A VPS13B VPS13C VPS13D VPS37C VPS39 VSIG1 VSIG2 VSIG4 VWA3B VWA7 VWF WARS1 WDFY3 WDHD1 WDR11 WDR13 WDR17 WDR35 WDR37 WDR38 WDR44 WDR89 WNK3 WRAP73 WRN WSCD1 WWC3 WWOX XG XIAP XIRP2 XKR3 XPOT ZBBX ZBTB39 ZBTB48 ZBTB49 ZBTB6 ZC2HC1A ZC3H11D ZC3H15 ZC3H18 ZC3H3 ZC3H7B ZCCHC14 ZCWPW1 ZEB2 ZFAND4 ZFP37 ZFP41 ZFP69 ZFYVE19 ZFYVE28 ZFYVE9 ZHX2 ZKSCAN1 ZKSCAN8 ZMAT1 ZMYM1 ZMYM4 ZMYND15 ZNF10 ZNF106 ZNF107 ZNF12 ZNF142 ZNF157 ZNF165 ZNF169 ZNF175 ZNF184 ZNF19 ZNF20 ZNF200 ZNF207 ZNF211 ZNF215 ZNF224 ZNF225 ZNF23 ZNF266 ZNF277 ZNF280A ZNF319 ZNF335 ZNF343 ZNF354A ZNF385B ZNF41 ZNF423 ZNF425 ZNF429 ZNF432 ZNF439 ZNF442 ZNF443 ZNF461 ZNF468 ZNF474 ZNF480 ZNF486 ZNF514 ZNF518B ZNF527 ZNF547 ZNF555 ZNF556 ZNF559 ZNF592 ZNF595 ZNF599 ZNF605 ZNF614 ZNF626 ZNF646 ZNF662 ZNF682 ZNF700 ZNF705G ZNF717 ZNF718 ZNF735 ZNF761 ZNF763 ZNF77 ZNF772 ZNF773 ZNF774 ZNF777 ZNF780B ZNF789 ZNF800 ZNF804A ZNF804B ZNF844 ZNF845 ZNF878 ZNF880 ZNF90 ZNF91 ZNF93 ZNHIT6 ZP3 ZP4 ZPBP ZPR1 ZSCAN12 ZSCAN2 ZSCAN26 ZSWIM3 ZWILCH ZXDC ZZEF1

Column: pone.0123569.s008.xls-BC2_ERR166304-GeneSymbol
Genes (1959): A2ML1 AADACL3 AARS1 AASDH ABCA10 ABCA2 ABCA4 ABCA5 ABCA9 ABCB1 ABCB4 ABCB5 ABCB6 ABCC1 ABCC11 ABCC12 ABCC5 ABCC6 ABCC8 ABCF3 ABCG5 ABCG8 ABHD10 ABHD14A ABLIM3 ABRAXAS1 ABTB3 ACACB ACADSB ACBD5 ACHE ACKR5 ACOT12 ACOXL ACSF3 ACSM2B ACSM5 ACTR1B ACTR5 ACTRT3 ACVR1B ADAM15 ADAM20 ADAM28 ADAMTS12 ADAMTS13 ADAMTS14 ADAMTS16 ADAMTS9 ADCY9 ADGRE1 ADGRG1 ADGRG4 ADGRL2 ADH1C ADPGK ADPRS AFDN AFF4 AFMID AGBL5 AGK AGL AGO1 AGXT2 AHCTF1 AHNAK AIF1 AIFM3 AIM2 AIPL1 AJUBA AK2 AK9 AKAP12 AKAP4 AKAP6 AKR1A1 AKR1E2 ALDH18A1 ALDH5A1 ALG6 ALK ALKBH8 ALMS1 ALOX15B ALPK1 ALPK2 AMER3 AMPD1 AMT ANGPTL6 ANK1 ANK2 ANKEF1 ANKFN1 ANKRD10 ANKRD11 ANKRD12 ANKRD13A ANKRD27 ANKRD30A ANKRD30B ANKRD33 ANKRD40 ANKRD44 ANKRD45 ANKRD49 ANKRD55 ANOS1 ANPEP ANXA11 ANXA3 AOAH AOPEP AP1G1 APAF1 APC APMAP APOB APOL1 AQP1 AQP8 ARAP2 ARAP3 ARFGEF1 ARHGAP19 ARHGAP21 ARHGAP29 ARHGAP30 ARHGEF10L ARHGEF12 ARHGEF15 ARHGEF17 ARHGEF3 ARID4A ARID4B ARIH2 ARL6IP4 ARMC3 ARMCX6 ARNT2 ARPP21 ARSD ARSF ARSI ARSL AS3MT ASB1 ASB11 ASB8 ASCL4 ASTN1 ATF6 ATG12 ATG2B ATM ATP11A ATP11C ATP12A ATP13A4 ATP13A5 ATP1A4 ATP6AP2 ATP6V1B1 ATP7A ATP8A1 ATP8A2 ATPSCKMT ATR ATRN ATRX ATXN3 ATXN7 AVEN AXDND1 B3GALNT2 B4GALNT2 B4GALT5 BAAT BAMBI BANK1 BAZ1B BBS10 BBX BCAP29 BCL2L11 BCL9 BCO2 BCORL1 BDP1 BEND2 BEND6 BEST3 BHMT BIRC2 BIVM-ERCC5 BLTP1 BLTP3A BLTP3B BMAL2 BMPER BMX BNC2 BNIPL BRCA1 BRD2 BRIP1 BRPF3 BRS3 BRWD3 BTBD8 BTD BTN1A1 BTN2A2 BTN3A1 BTNL8 BTNL9 BTRC C12orf60 C1GALT1C1 C1QTNF7 C1orf105 C1orf141 C1orf35 C2 C2CD3 C4orf17 C5 C5AR1 C6orf118 C6orf58 C7orf33 C8orf58 C9orf152 C9orf43 CA9 CABCOCO1 CABIN1 CACNB2 CACNG6 CALHM6 CAND1 CAPRIN2 CARD8 CARF CASKIN1 CASP10 CASP4 CASP5 CASP7 CASP8 CATSPER1 CATSPER4 CC2D2B CCDC125 CCDC138 CCDC141 CCDC170 CCDC28A CCDC32 CCDC47 CCDC50 CCDC63 CCDC68 CCDC7 CCDC81 CCDC87 CCDC93 CCHCR1 CCIN CCL24 CCN4 CCNA1 CCPG1 CCRL2 CCT5 CCT6B CD101 CD109 CD163 CD180 CD200R1L CD226 CD300LG CD302 CD36 CD44 CD48 CD5L CD6 CDC27 CDCA8 CDCP1 CDH19 CDH8 CDK15 CDK5RAP3 CDK7 CDKL1 CDKL5 CDNF CDPF1 CDS1 CDS2 CEACAM3 CEMIP CEMIP2 CENPB CENPF CENPK CENPN CENPT CEP104 CEP192 CEP250 CEP57 CEP63 CEP85L CEP89 CEPT1 CERKL CES1 CETN2 CFAP157 CFAP251 CFAP276 CFAP43 CFAP44 CFAP46 CFAP53 CFAP57 CFAP58 CFAP61 CFAP74 CFB CFHR2 CFTR CHD1L CHD6 CHL1 CHM CHRDL2 CHRNA3 CHRNB2 CHRNB4 CHST9 CHSY1 CIAPIN1 CIDEA CIDEC CIMIP1 CIPC CIT CITED1 CKAP2L CLCN4 CLDN16 CLEC10A CLEC1A CLEC4A CLEC4C CLGN CLIP1 CLNS1A CLPSL1 CLXN CNDP1 CNGA2 CNGB3 CNNM2 CNTN3 CNTROB COG6 COIL COL11A1 COL12A1 COL14A1 COL28A1 COL2A1 COL4A6 COL5A1 COL6A3 COL7A1 COPG1 COPS7A CPAP CPB1 CPED1 CPLANE1 CPS1 CPVL CPXCR1 CRACD CREB3L3 CRHR2 CRK CROCC CRTC3 CRYBG3 CRYZL1 CSAG1 CSDE1 CSF1R CSGALNACT1 CSMD2 CSMD3 CST9 CTAGE1 CTBP2 CTDSP2 CTNNB1 CTSH CTSS CTU2 CUBN CXorf58 CYBB CYLC2 CYLD CYP17A1 CYP1A1 CYP27A1 CYP2A7 CYP2C18 CYP2C19 CYP2C8 CYP2C9 CYP39A1 CYP3A43 CYP4B1 CYP4V2 CYSLTR2 DAGLA DAP3 DBH DBR1 DCAF8L2 DCC DCHS2 DCSTAMP DCTN4 DDI2 DDOST DDR2 DDX18 DDX19A DDX21 DDX24 DDX42 DDX53 DDX54 DDX60L DEFB115 DEFB126 DENND1B DENND2C DEPDC5 DGAT1 DGKD DHRS1 DHX35 DIP2B DIPK2B DIS3 DIS3L DISP2 DLEC1 DMAC2 DMD DMWD DMXL2 DNAAF4 DNAAF5 DNAH10 DNAH2 DNAH3 DNAH5 DNAH7 DNAH8 DNAJB13 DNAJC21 DNASE1 DNMT3B DOCK11 DOCK8 DOK1 DOLPP1 DOP1A DPP10 DPY19L4 DRC2 DRP2 DSC1 DSC2 DSE DSG2 DSG4 DSTYK DUOX2 DUS4L DUSP1 DUSP10 DUSP23 DYRK2 DYSF EDA2R EDARADD EDNRA EDRF1 EEA1 EFCAB13 EFCAB6 EFHC1 EGFLAM EHD1 EIF2AK1 EIF2B3 EIF2S1 EIF4G3 ELAC2 ELMOD3 ELOVL4 ELP1 ELP3 ELSPBP1 EMILIN1 EMP1 ENDOD1 ENOX1 ENPP2 ENPP5 EOMES EP400 EPB41L4A EPB41L4B EPCIP EPG5 EPHB6 EPPK1 EPS15 EPX ERBIN ERC1 ERICH1 ERICH3 ERICH6 ERMAP ESAM ESCO1 ESCO2 ESPNL ETAA1 ETNK1 EXO5 EXOC2 EXPH5 EXT2 F5 F8 F9 FA2H FAAH2 FABP2 FAM110C FAM131A FAM135B FAM151B FAM161A FAM181A FAM209A FAM3B FAM47C FANCG FANCI FANCM FANK1 FARP1 FARS2 FAT4 FAXDC2 FBN1 FBXO34 FBXO39 FBXO42 FBXO5 FCAMR FCER1A FCN1 FCRL5 FCSK FERMT1 FGGY FHL5 FHOD1 FILIP1 FKBP5 FKTN FLG FLG2 FLNB FMN2 FMR1NB FNDC11 FOCAD FOXA1 FOXJ1 FOXR2 FPGT-TNNI3K FREM2 FRG2C FRK FRMD7 FRMPD4 FSIP2 FSTL5 FUT2 FUT5 G6PC2 GAA GABRA6 GABRE GABRQ GALC GALNT1 GALNT11 GALNT12 GALNT17 GALNT2 GANAB GANC GAREM1 GARIN1B GARRE1 GART GAS2L2 GATB GBF1 GBGT1 GBP4 GBP5 GBP6 GCC1 GCNA GEN1 GFM1 GFRA1 GFRAL GGT6 GIMAP1-GIMAP5 GJB2 GJB4 GLB1 GLE1 GLI2 GLI3 GLIS3 GLMN GLT6D1 GLUD2 GM2A GMEB2 GNB3 GNL3 GOLGA5 GOLIM4 GPAM GPATCH8 GPC4 GPHN GPI GPNMB GPR101 GPR141 GPR142 GPR151 GPR174 GPR179 GPR35 GPR50 GPR83 GPRC5C GPRC5D GPRIN1 GPRIN2 GPSM2 GPX6 GRAMD2A GRB14 GRID2 GRIK2 GRIN2A GRK4 GRK7 GRM2 GSDMC GSTM3 GSTM5 GSTO1 GTF3C6 GTPBP1 GTSE1 GTSF1L GUCY1A2 GUCY2D GUCY2F GYS2 GZF1 GZMK H1-3 HACE1 HAUS3 HDC HEATR1 HEATR4 HECTD3 HECW1 HELB HEMK2 HENMT1 HERC2 HERC5 HIPK1 HIVEP1 HIVEP3 HJURP HK3 HLA-A HLA-B HLA-C HLA-DPB1 HLA-DQA1 HLA-DQA2 HLA-DQB1 HLA-DQB2 HLA-DRB1 HLA-DRB5 HLA-E HLTF HMCN1 HMGXB4 HMMR HNRNPA1L2 HNRNPA2B1 HNRNPCL2 HNRNPF HOXA10 HPS4 HPS5 HRNR HSCB HSD17B2 HSD17B3 HSF2 HSF5 HSPA4 HSPA4L HSPBAP1 HTR3B HTR3D HTT HUWE1 HYAL1 HYDIN HYKK IDI2 IFNA16 IFT122 IFT140 IFT172 IFT70A IGF2R IGFN1 IGHMBP2 IGSF1 IGSF10 IGSF11 IGSF22 IL13RA2 IL15RA IL17F IL1A IL6ST IMMP1L IMPG1 INCA1 INPP1 INPP5K INSC INTS5 IPO9 IQCC IQCF2 IQCH IQGAP3 IRAG2 IRAK4 IREB2 IRS4 ISX ITGA2 ITGA8 ITGA9 ITGAL ITGB6 ITIH5 ITIH6 ITLN2 ITPR2 ITPRID2 JADE1 JADE2 JAK2 JAML JMJD1C KANK1 KANSL1 KATNIP KCNAB1 KCNC4 KCNJ12 KCNK18 KCTD19 KCTD8 KDM4C KDM5A KDM6A KEL KIAA1143 KIAA1586 KIDINS220 KIF14 KIF27 KIF9 KIR2DL1 KIR2DL3 KIR2DS4 KIR3DL1 KIR3DL2 KIR3DL3 KIT KLF9 KLHDC4 KLHL1 KLHL38 KLHL42 KLKB1 KMO KMT2C KNG1 KNL1 KNSTRN KRT10 KRT24 KRT32 KRT37 KRT39 KRT40 KRT5 KRT6B KRT74 KRT85 KRTAP1-5 KRTAP19-6 KRTAP3-1 KRTAP4-2 KRTAP4-9 KRTAP5-10 KRTAP5-7 KRTAP5-9 KRTAP9-8 KYNU L3HYPDH L3MBTL3 LACTB LAIR2 LAMA1 LAMA2 LAMA3 LAMA4 LAMB3 LAMC2 LARP4B LARS2 LAT2 LAX1 LBP LCA5L LCE1E LCOR LECT2 LGALS12 LGALS3 LGR4 LIFR LILRA6 LILRB3 LIPG LNP1 LNX2 LPA LPIN3 LPP LRIT1 LRIT3 LRP1B LRP2 LRP4 LRP6 LRP8 LRRC15 LRRC37A2 LRRC40 LRRFIP2 LRRIQ1 LRRK1 LRRN1 LSG1 LTBP3 LTN1 LY6G5C LY6G6C LYLDT1 LYPD4 LYST MACC1 MACF1 MAEL MAGEA1 MAGEA4 MAGEB10 MAGEB16 MAGEB18 MAGEB2 MAGEB3 MAGEC1 MAGI1 MAMLD1 MAN2A2 MAN2B2 MAP1A MAP1B MAP3K1 MAP4 MAP4K3 MAP6 MAP7 MAP7D3 MAP9 MAPK6 MAPKAP1 MARCO MARF1 MAS1 MATCAP2 MBD4 MBOAT2 MC2R MC4R MCM3AP MDC1 MDN1 ME1 MED14 MEFV MEPE MET METTL24 MGAT4A MIA3 MICA MICAL2 MICB MICU2 MIMS1 MINAR1 MINDY3 MINPP1 MIS18BP1 MKI67 MKLN1 MKS1 MKX MMP1 MMP2 MMP26 MNDA MOAP1 MOCS1 MOCS3 MOK MOXD1 MPND MPP3 MRE11 MRGPRX1 MRPL1 MRPL16 MRPL3 MRPL4 MRPL43 MRPS27 MRPS9 MS4A14 MS4A6A MSH5 MT1B MTA2 MTARC1 MTCH2 MTF1 MTHFD1L MTHFD2 MTHFSD MTMR3 MTMR6 MTMR7 MTNR1A MTR MTTP MTUS1 MUC1 MUC17 MUCL3 MXRA5 MYCBP2 MYCBPAP MYH1 MYH2 MYH3 MYH4 MYL10 MYO16 MYO1E MYO5B MYO6 MYO9A MYOF MYOM2 NAA25 NALF2 NAP1L3 NARF NAT10 NBPF1 NCOA1 NCOA3 NCR3 NDUFAF4 NDUFS1 NEBL NEDD1 NEDD4 NEFH NEK11 NEK4 NELFCD NELL1 NFAT5 NFATC3 NFIL3 NFKB1 NID2 NIN NINL NKX3-2 NLRC5 NLRP3 NLRP4 NLRP7 NLRP8 NME8 NMT2 NNT NOAZFP NOC3L NOL6 NOTCH4 NOX1 NOXRED1 NPC1 NPHS1 NPNT NPR1 NPSR1 NPY4R NQO1 NR0B2 NRAP NRARP NRDE2 NRIP1 NRP1 NSD1 NSD3 NSMAF NTRK1 NUDT15 NUDT2 NUP153 NUP205 NUP210L NUP214 NUP62CL NUP98 NUTM1 ODF2 ODF2L OFD1 OLFML1 OOSP2 OPALIN OPHN1 OR10A6 OR10AD1 OR10AG1 OR10C1 OR10G4 OR10H5 OR10J5 OR10S1 OR10T2 OR13C3 OR13G1 OR13H1 OR1F1 OR1N2 OR2AG1 OR2B11 OR2C1 OR2F2 OR2H2 OR2M7 OR2T1 OR2T12 OR2T33 OR2T35 OR2T4 OR2T8 OR2Y1 OR3A2 OR4A15 OR4A16 OR4A5 OR4B1 OR4C11 OR4C15 OR4C16 OR4C3 OR4D6 OR4F15 OR4L1 OR4N2 OR4P4 OR4S2 OR51A2 OR51A4 OR51E2 OR51F1 OR51V1 OR52A1 OR52B4 OR52I1 OR52I2 OR52R1 OR56A5 OR56B1 OR5AC2 OR5AS1 OR5B12 OR5D13 OR5D14 OR5D16 OR5D18 OR5F1 OR5H2 OR5H6 OR5I1 OR5J2 OR5K4 OR5M3 OR5M9 OR5P2 OR5P3 OR5T2 OR5T3 OR5W2 OR6C75 OR6C76 OR6M1 OR7C1 OR8B12 OR8B2 OR8B4 OR8B8 OR8H1 OR8H2 OR8H3 OR8I2 OR8J1 OR8K1 OR8K5 OR8U3 OR8U8 OR9A2 OR9A4 OR9G1 OR9K2 OR9Q1 ORC2 ORC4 OSBPL1A OSBPL3 OSBPL8 OTC OTOP3 OVGP1 OXGR1 P2RX5 PABIR3 PABPC3 PACS1 PACSIN1 PADI4 PAGE2 PAGE5 PAIP2 PAK6 PALLD PALMD PAPOLG PAPPA2 PARD3B PARD6A PARP12 PARP4 PASD1 PATJ PBLD PCDHB1 PCDHB10 PCDHB16 PCDHB2 PCDHB5 PCDHB6 PCDHB9 PCMT1 PCNT PCYOX1 PDCD7 PDE11A PDE8A PDGFRB PDHX PDILT PDK4 PDLIM5 PDP2 PDS5B PDZD2 PEBP4 PELI2 PEX1 PEX12 PEX13 PEX5L PFAS PFKFB2 PGM2 PGP PHF3 PHF8 PHIP PHLDB2 PHLPP2 PI4K2B PIGP PIH1D2 PIN4 PIWIL4 PJA1 PJVK PKD1L2 PKD2L1 PKHD1 PKM PKN1 PKP1 PLA2G4D PLAGL2 PLCE1 PLCG2 PLCL2 PLEC PLEK PLEKHA5 PLEKHA7 PLEKHA8 PLEKHG1 PLEKHG3 PLEKHG7 PLEKHO2 PLGRKT PLPPR1 PLPPR2 PLS3 PM20D2 PMFBP1 PMS2 PNLIPRP3 PNPLA8 POF1B POFUT1 POGK POGLUT1 POLN POLQ POLR3B POM121C POMK POMT1 POP1 POP4 POPDC3 POTED POU2F3 POU3F4 PPARA PPIC PPID PPIP5K2 PPL PPP1R12B PPP1R15B PPP1R9A PPP2R1B PPP3CC PPRC1 PRAMEF12 PRAMEF2 PRB1 PRDM1 PRDM15 PRDM5 PRELID2 PRELP PRG4 PRKD3 PRKRA PRM2 PRMT3 PRODH2 PRPSAP2 PRRC2A PRRG4 PRSS1 PRSS16 PRSS3 PRSS38 PRTG PSD2 PSD3 PSG1 PSG3 PSG7 PSG8 PSMB6 PSMC6 PSMD1 PSPH PSRC1 PTCH2 PTCHD3 PTGFR PTGR3 PTGS2 PTPN12 PTPN14 PWP1 RAB23 RAB40A RAB40B RABEP1 RAD17 RAD18 RAD51AP2 RAD51B RAD52 RADX RAET1E RAF1 RAG1 RAG2 RAI2 RALGAPB RAPGEF2 RAPGEF6 RARS2 RASSF6 RASSF8 RBBP8 RBM19 RBM43 RBM6 RBMS3 RBMX RBMXL2 RBP5 RCOR2 RDH8 RELN RETNLB REV3L REXO4 RFXANK RGS13 RGS3 RHBG RIBC2 RICTOR RIF1 RIOK1 RIOK2 RIOX2 RIPPLY2 RITA1 RLF RLN2 RNF123 RNF144B RNF157 RNF20 RNF213 RNF220 RORA RP1 RP1L1 RPL10 RPL8 RPP40 RPS6KA2 RPS6KA6 RPTN RRH RRM2 RRP15 RSF1 RSPH1 RTCA RTEL1 RTL3 RTL4 RTL8A RTN4 RTP4 RUFY2 SACK1D SACK1H SACS SAGE1 SAMD9 SATL1 SAXO1 SCFD2 SCG3 SCML1 SCN10A SCN1A SCRN2 SCRN3 SCUBE3 SCYL1 SDCCAG8 SDK1 SEC14L4 SEC22A SEC23B SEC23IP SEC24C SEC31A SEL1L SEL1L2 SELP SEMA4A SEMA4C SEMA4D SEMA5A SEPTIN1 SEPTIN10 SEPTIN4 SERINC1 SERPINA12 SERTAD4 SETBP1 SETX SEZ6L SF3A3 SF3B3 SFI1 SFTPA2 SFXN5 SGIP1 SGK1 SGK2 SH2D3C SH3RF2 SHC4 SHOC1 SHPRH SHROOM3 SHROOM4 SHTN1 SIDT1 SIGLEC1 SIGLEC12 SIGLEC6 SIM2 SIPA1L1 SIPA1L3 SIRPA SIRPB2 SIRT3 SIRT5 SKA3 SKAP2 SLAMF6 SLAMF7 SLC11A1 SLC12A5 SLC13A4 SLC15A1 SLC17A9 SLC22A1 SLC22A10 SLC23A1 SLC24A3 SLC25A24 SLC25A43 SLC25A5 SLC26A3 SLC26A4 SLC26A7 SLC27A5 SLC2A11 SLC35B2 SLC36A4 SLC37A3 SLC38A2 SLC39A8 SLC3A1 SLC41A3 SLC44A5 SLC45A2 SLC45A3 SLC4A4 SLC4A7 SLC5A1 SLC5A11 SLC5A6 SLC5A9 SLC67A2 SLC6A1 SLC6A15 SLC7A11 SLC7A13 SLC8A2 SLC9A4 SLC9C1 SLC9C2 SLCO4C1 SLF2 SLFN11 SLIT1 SLIT2 SLITRK3 SLMAP SLX4IP SMC1B SMC3 SMG6 SMIM11 SMO SMR3B SNRNP200 SNRNP48 SNTN SNX19 SNX30 SOFU1 SON SORBS1 SP110 SPACA3 SPAG17 SPAG5 SPAG8 SPAM1 SPANXN3 SPATA13 SPATA17 SPATA20 SPATA31E1 SPATA31G1 SPATA9 SPEF2 SPEN SPG11 SPN SPPL3 SPTA1 SPTB SPTLC3 SRCAP SRFBP1 SRGAP1 SRPX SSC4D SSTR1 SSX5 ST13 ST18 ST7L STAG1 STARD6 STARD8 STAT2 STAT3 STIMATE-MUSTN1 STING1 STK36 STK39 STK4 STRN STX18 STXBP3 SULT6B1 SUPT6H SUSD2 SV2B SVIL SYCP1 SYCP2 SYNDIG1 SYNE1 SYNE2 SYNGAP1 SYTL2 SYTL4 TAB3 TAF11 TAF1A TAF6L TAF7L TAL2 TAP2 TARS1 TARS3 TAS1R1 TAS1R2 TAS2R1 TAS2R14 TAS2R19 TAS2R31 TAS2R42 TAS2R43 TAS2R8 TASOR2 TBC1D26 TBC1D31 TBC1D32 TBC1D4 TBC1D9B TBPL2 TBX19 TBX22 TCHH TCP11L2 TCTN2 TDG TDRD5 TDRKH TEKT1 TENT2 TENT5B TENT5C TENT5D TERF2 TEX11 TEX26 TEX29 TEX44 TF TFAP2E TFB2M TFEC TG TGM1 TGM4 TGS1 THOC5 TIGD4 TIGD6 TIMM44 TIMMDC1 TIPIN TJP2 TLE4 TLN1 TLR1 TLR10 TLR7 TLR8 TM4SF19 TM4SF20 TMC7 TMC8 TMCO6 TMED3 TMEM106A TMEM106C TMEM123 TMEM131L TMEM132B TMEM167A TMEM168 TMEM176B TMEM202 TMEM222 TMEM270 TMEM37 TMEM41B TMEM50A TMEM79 TMIGD2 TMPO TMPRSS11E TMPRSS15 TMPRSS3 TNFAIP6 TNFRSF10A TNFRSF10D TNFRSF1B TNFSF8 TNK2 TNRC6A TNS1 TOMM70 TOR1AIP1 TOX TP53BP1 TPGS2 TPMT TPR TPTE TRAF1 TRAPPC10 TRAPPC11 TRIM4 TRIM44 TRIM48 TRIM5 TRIM68 TRIOBP TRMT1 TRPC4 TRPM1 TRPM2 TRPV4 TSACC TSBP1 TSC2 TSC22D1 TSEN54 TSLIG3A TSNAXIP1 TSPAN15 TTBK2 TTC13 TTC21A TTC3 TTF1 TTI1 TTLL1 TTLL7 TTN TUBA3C TULP2 TXNDC16 TYK2 TYW2 UBAP2L UBE2NL UBQLNL UBR1 UBR2 UCP2 UFSP2 UGT1A8 UGT2B10 UGT2B11 UGT2B15 UIMC1 ULK4 UMODL1 UNC13B UNC45B UNC5C UQCRC2 UQCRH UQCRHL USH2A USP20 USP21 USP26 USP28 USP31 USP34 USP38 USP47 USP49 USP51 USP6 USPL1 UTP11 UTP20 VARS1 VBP1 VCF2 VCX2 VEZF1 VNN1 VPS13A VPS13B VPS13D VPS39 VWA3B WASHC4 WDHD1 WDR13 WDR36 WDR37 WDR38 WDR41 WDR44 WDR62 WDR83 WDR88 WNK4 WNT8A WRN WSCD1 WTAP WWC1 WWOX WWTR1 XDH XG XIAP XIRP1 XIRP2 XKR3 XPO4 XRCC2 XRN1 YKT6 YY1AP1 ZBTB49 ZBTB8A ZC3H15 ZC3H18 ZC3H3 ZCCHC14 ZCRB1 ZCWPW2 ZFP57 ZFTRAF1 ZFYVE26 ZMAT1 ZMPSTE24 ZMYM4 ZMYND12 ZNF101 ZNF106 ZNF107 ZNF142 ZNF180 ZNF207 ZNF221 ZNF224 ZNF233 ZNF254 ZNF266 ZNF285 ZNF302 ZNF317 ZNF335 ZNF337 ZNF33A ZNF354A ZNF358 ZNF366 ZNF398 ZNF41 ZNF416 ZNF425 ZNF429 ZNF43 ZNF442 ZNF443 ZNF461 ZNF468 ZNF474 ZNF479 ZNF480 ZNF485 ZNF486 ZNF510 ZNF518B ZNF527 ZNF554 ZNF556 ZNF57 ZNF570 ZNF577 ZNF585A ZNF594 ZNF595 ZNF608 ZNF613 ZNF614 ZNF626 ZNF644 ZNF646 ZNF648 ZNF664 ZNF665 ZNF7 ZNF705G ZNF717 ZNF718 ZNF735 ZNF761 ZNF763 ZNF77 ZNF782 ZNF789 ZNF8 ZNF804A ZNF804B ZNF81 ZNF844 ZNF845 ZNF880 ZNF91 ZNF93 ZNHIT6 ZP3 ZPLD1 ZWILCH
